Paper: PMC7790789
Source: Rummagene, which extracts columns of genes from supplementary tables. Genes are given as human symbols even where the study used another organism, and not in the table's order.

Column: 10735_2020_Article_9924.nxml--Homo_sapiens
Caption: SUMO is an **1**  List of currently identified SUMO related proteins in Homo sapiens, Mus musculus, Caenorhabditis elegans and Drosophila melanogaster, giving all their known namesSUMO1SUMO2/3SUMO4SAE1SAE2UBC9PIAS1PIAS2PIAS3PIAS4NSE2
Genes (6): PIAS1, PIAS2, PIAS3, PIAS4, SAE1, UBE2I
